Paper: PMC9195296
Source: Rummagene, which extracts columns of genes from supplementary tables. Genes are given as human symbols even where the study used another organism, and not in the table's order.

Column: Table1.DOCX-0-Genes
Caption: Click here for additional data file
Genes (177): ACE2, ADORA1, ADORA2A, ADORA2B, ADORA3, AGER, AIM2, AKT1, ALK, ANO6, ANXA2, APIP, APOE, APOL1, ASIC1, ATF6, BAK1, BAX, BCL2, BECN1, BIRC2, BIRC3, BNIP3, BRD4, BSG, BST2, BTK, CAMP, CAPN1, CARD8, CASP1, CASP3, CASP4, CASP5, CASP6, CASP8, CASP9, CD14, CD274, CEBPB, CGAS, CHI3L1, CHMP2A, CHMP2B, CHMP3, CHMP4A, CHMP4B, CHMP4C, CHMP6, CHMP7, CLEC5A, CPTP, CRTAC1, CTSG, CTSV, CXCL8, CYCS, DDX3X, DHX9, DPP8, DPP9, EEF2K, EGFR, ELANE, ELAVL1, FADD, FGF21, FOXO3, FOXP3, GBP1, GBP5, GJA1, GLMN, GPER1, GPX4, GSDMA, GSDMB, GSDMC, GSDMD, GSDME, GSTO1, GZMA, GZMB, HDAC6, HMGB1, HUWE1, IFI16, IL13, IL13RA2, IL18, IL1A, IL1B, IL1RN, IL32, IL36B, IL36G, IL6, IRF1, IRF2, IRF3, IRGM, JUN, LRPPRC, LY96, LYST, MALT1, MDM2, MEFV, METTL3, MKI67, MRE11, MST1, MYD88, NAIP, NCR1, NEK7, NFE2L2, NFKB1, NLRC4, NLRP1, NLRP13, NLRP2, NLRP3, NLRP6, NLRP7, NLRP9, NOD1, NOD2, NOS1, NOS2, NR1H2, ORMDL3, P2RX7, PANX1, PARP1, PECAM1, PJVK, PLCG1, POP1, PRDM1, PRF1, PRKACA, PRTN3, PTEN, PYCARD, PYDC2, RIPK3, SCAF11, SDHB, SERPINB1, SESN2, SIRT1, SQSTM1, STAT3, STING1, STK4, TET2, TFAM, TIRAP, TLR2, TLR8, TLR9, TNF, TNFSF13B, TP53, TP63, TREM2, TRIM31, TUBB6, TXNIP, UBE2D2, UBR2, UTS2, VDR, VIM, ZBP1, ZDHHC1
